Paper: PMC3937232
Source: Rummagene, which extracts columns of genes from supplementary tables. Genes are given as human symbols even where the study used another organism, and not in the table's order.

Column: pgen.1004148.s018.docx-0-Table_S4_Candidate_regions_identified_by_CLR_analysis_5
Caption: and 73 candidate regions were identified from iHS and CLR analyses (Tables S3 and **S4**)  Candidate regions identified by CLR analysis.(DOCX)  Click here for additional data file
Genes (41): ADAM2, ADAMTS13, ASTN2, ATL1, CACNA1C, CDH1, COBL, ERBB4, FCRL4, GRIK3, KIT, LAMC3, LIN28B, MAFK, MC1R, MITF, NDUFB1, NECTIN3, NPAS3, NR2F2, NRG4, OLIG1, OR13C8, OR51A7, PCDH18, PEX7, PLAC8L1, ROBO1, SEMA6A, SETMAR, SLC35D1, SPTAN1, STK10, TAOK1, TAS2R16, TFCP2L1, TMEM132D, TNFRSF9, ULBP3, XPO6, ZNF521

Column: pgen.1004148.s017.docx-0-Table_S3_Candidate_regions_identified_by_iHS_analysis_5
Caption: percentile. Respectively, 68 and 73 candidate regions were identified from iHS and CLR analyses (**Tables S3**)  Candidate regions identified by iHS analysis.(DOCX)  Click here for additional data file
Genes (45): ADAM2, ADAMTS13, ARB2A, ASTN2, ATL1, CHD1, DBI, DSCAM, EMC2, ERBB4, EYA1, FCRL4, GRIK3, HS3ST4, KIT, LAMC3, LIN28B, LRP1B, MAFK, MC1R, MITF, NDUFB1, NECTIN3, NPTX1, NRG4, NRXN1, OLIG1, PCDH18, PEX7, PLAC8L1, RNF144B, SLC35D1, SLC41A2, SLC6A1, SNRPD1, SPTAN1, STK10, TAOK1, TAS2R16, TMEM132D, TNFRSF9, ULBP3, UNC93A, XPO6, ZNF521
